Paper: PMC6570643
Source: Rummagene, which extracts columns of genes from supplementary tables. Genes are given as human symbols even where the study used another organism, and not in the table's order.

Column: main.nxml--Gene
Genes (5): UNC13D, ITCH, SLC29A3, JAK3, PRF1
